Paper: PMC12795831
Gene lists read by software from the paper's tables and supplementary files (Rummagene). Names were converted to human gene symbols, whatever the organism studied; row order is not kept.

Column: 41598_2025_Article_31044.nxml-Table_1-Unnamed_0
Genes (7): CD163, CD80, KRT18, MARCO, MRC1, PTPRC, VSIG4

Column: 41598_2025_Article_31044.nxml-Table_2-Target_gene
Genes (20): AIF1, ALB, CCR7, CD163, CD80, CXCL10, CXCL8, CYP3A4, HNF4A, IFNB1, IL1B, IL6, KLF4, MARCO, MRC1, STING1, TLR2, TLR4, TNF, VSIG4
